Paper: PMC12719179
Gene lists read by software from the paper's tables and supplementary files (Rummagene). Names were converted to human gene symbols, whatever the organism studied; row order is not kept.

Column: mmc1.docx-1-Sensor
Genes (16): PSMD1 RPS13 RPS15 RPS16 RPS17 RPS18 RPS19 RPS20 RPS21 RPS23 RPS24 RPS25 RPS26 RPS27 RPS28 RPS5
